Paper: PMC11220168
Source: Rummagene, which extracts columns of genes from supplementary tables. Genes are given as human symbols even where the study used another organism, and not in the table's order.

Column: 41467_2024_49519_MOESM7_ESM.xlsx-GSK_vs_control-Gene_Symbol
Genes (243): LAMP3, ULBP1, ETV5, NIBAN1, G0S2, SLFN5, ZNF516, LIPG, F2RL2, THEMIS2, HOXB13, SCIN, SUSD2, OGDHL, TMEFF2, KCTD16, CHRD, MMP24-AS1-EDEM2, SLC22A1, CFAP206, EIF4EBP1, SPRY1, ASS1, BEX2, RHEBL1, BLTP3A, NDRG4, PSPH, SLITRK6, SLC35F1, SNED1, GARS1, RIMS4, TPPP3, TRIB3, ACRBP, NUPR1, UNC5D, CTH, KLHL35, MRAP2, ADM2, H3C14, CNIH2, FABP3, FAM131B, CEBPG, NACAD, MAGEB6, NRP2, TYRP1, NOX5, ADRA2A, AFAP1L2, FMN1, CARS1, MTMR7, KIF21B, ZNF501, TMEM121, KDM7A, VIPR1, TNFSF10, AARS1, GNG2, MTHFD2, NKD2, COLGALT2, CA9, SESN2, SLC6A9, KCNQ1, RAPGEF3, PPM1E, CRYAB, GREM1, PEDS1-UBE2V1, TMT1A, TIMP4, LARP6, TRIM54, ABCB1, ALPP, RIMS3, ASNS, BMF, SLC1A5, PGBD3, GPR20, NPIPA1, RBM24, SKOR1, ALPI, GALNT12, OLFML2B, SOCS2, GDF15, LRRC15, CHRM4, INSIG1, APCDD1L, KCNG1, SLC13A3, IGFBPL1, PLCD4, JAG1, KLHL3, STC2, CORO1A, DYNC1I1, DCLK1, TTLL6, APOL6, FBXL22, SPARC, BEST1, ACTC1, SPINT1, PXK, PRKCB, TSHR, STEAP2, KCNJ14, SHC4, CFAP58, ADAMTS5, ALDH1A3, VSIR, TGM2, PAPPA2, CAMSAP3, FLRT3, ABCC2, DEPP1, C1orf226, TNFSF13B, PCED1B, NFATC2, AKT3, KCNH5, DDR2, IGF1, PHGDH, SECTM1, H1-4, UGT1A7, CCBE1, GPT2, TIPARP, CEND1, C5orf46, ZNF117, CYP1B1, KNDC1, EPGN, CXCL3, TNFRSF9, RIC3, SLC2A5, SLC10A4, MORN4, INSL4, UNC13A, PTPRN, AMZ1, PTX3, TENT5B, RASSF4, WARS1, UNC5B, C1orf116, TMT1B, PSAT1, AHRR, RBP1, PCK2, PIWIL2, SLC34A3, FGFBP3, CSRP2, LCN2, MAL2, STEAP1, SLC37A2, NEK10, PIP5KL1, KLRC4-KLRK1, CETP, ZFP69B, CHAC1, COL15A1, RGS16, SLC29A4, GIPR, PPFIA4, DOCK2, LRATD2, NRTN, DAPL1, AKR1B10, HPGD, PMCH, DDIT3, MARS1, SMC1B, CRYBG1, HRK, VLDLR, LOC105372704, SAA1, SH3RF3, RNF144B, SERPINB7, ZMYND10, ACOXL, H3C6, S100P, IL7R, SLC1A4, HOXB9, ARSI, TUBE1, HTR6, SAMD14, DHRS3, ALDH1L2, SMIM24, BCL2L2-PABPN1, KRT15, EPHX4, PDE4B, SARS1, FCMR, RNF224, ALPG, PCDH1, CLDN1, TRIM15, H3C15, IL20RB, BORCS8-MEF2B, ERFE, SLC12A3
